Paper: PMC12777309
Source: Rummagene, which extracts columns of genes from supplementary tables. Genes are given as human symbols even where the study used another organism, and not in the table's order.

Column: 13018_2025_6544_MOESM2_ESM.xlsx-工作表_1-Supplementary_Material_2_Fold_change_and_adjusted_P-value_of_DEGs
Genes (30): TYMS CCND1 COL6A1 KLF9 MAOA TIMP1 THBS1 MMP1 SLC38A3 ATN1 CSN1S1 LCN2 TSPO TUBB2B TF PLOD1 GAS1 ACP5 PLAU JUN ALDH18A1 PTHLH APP IGFBP3 MMP9 TOP2A ZFP36 PTGS2 LAMA2 SPP1
